Gene lists read by software from the paper's tables and supplementary files (Rummagene). Names were converted to human gene symbols, whatever the organism studied; row order is not kept.

Genes (11): IL6, MYD88, CXCL8, GPX4, ACTB, IL1B, PTGS2, NOS2, GPX1, TLR4, TNF
Column: 12917_2024_Article_4240.nxml-Table_1-Target_gene

Paper: PMC11348731
